Paper: PMC9256646
Gene lists read by software from the paper's tables and supplementary files (Rummagene). Names were converted to human gene symbols, whatever the organism studied; row order is not kept.

Column: main.nxml--Unnamed_0
Caption: values of treated samples still are good enough for the transcription of this gene (**Table 4**)  Average cycle threshold values (ΔCT) of selected oncogenesH-RASB-RAFMAPK1METVEGFPDGFRBHGFDUSP1SPRY2
Genes (7): SPRY2, PDGFRB, MAPK1, MET, VEGFA, HGF, DUSP1
